Source: Rummagene, which extracts columns of genes from supplementary tables. Genes are given as human symbols even where the study used another organism, and not in the table's order.

Genes (7): EDA, EDAR, EDARADD, IKBKG, KDF1, TP63, WNT10A
Column: sj-docx-1-jdr-10.1177_00220345241305330.docx-6-Gene_Locus

Genes (6): EDA, LRP6, MSX1, PAX9, WNT10A, WNT10B
Column: sj-docx-1-jdr-10.1177_00220345241305330.docx-7-Gene_Locus

Genes (21): ACP4, AMBN, AMELX, AMTN, CNNM4, COL17A1, DLX3, ENAM, FAM20A, GPR68, ITGB6, KLK4, LAMA3, LAMB3, MMP20, RELT, ROGDI, SACK1H, SLC24A4, SP6, WDR72
Column: sj-docx-1-jdr-10.1177_00220345241305330.docx-8-Gene_Locus

Genes (24): C1R, C1S, CLPB, CSF3R, CTSC, CYBB, EFL1, ELANE, FERMT3, G6PC3, GFI1, HAX1, ITGB2, JAGN1, NCF4, SBDS, SERPING1, SLC35C1, SLC37A4, SRP54, TAFAZZIN, VPS13B, VPS45, WAS
Column: sj-docx-1-jdr-10.1177_00220345241305330.docx-10-Gene_Locus

Genes (14): AP3B1, AP3D1, BLOC1S3, BLOC1S5, BLOC1S6, DTNBP1, FERMT1, HPS1, HPS3, HPS4, HPS5, HPS6, IFIH1, LYST
Column: sj-docx-1-jdr-10.1177_00220345241305330.docx-11-Gene_Locus

Paper: PMC11909777
